Paper: PMC10244410 (part 2 of 5)
Gene lists read by software from the paper's tables and supplementary files (Rummagene). Names were converted to human gene symbols, whatever the organism studied; row order is not kept.

Column: 41467_2023_39054_MOESM5_ESM.xlsx-PIE-IGF2BP1-GeneSymbol
Caption: scalability of PIE-Seq and gain more insights into RBP functions, we applied PIE-Seq to **2**  Supplementary Data 2
Genes (900): SUMO2, EP300, RPL31, ERI3, MTMR12, EIF5A, NDRG3, CAP1, STAG2, TTL, TXNDC12, ARPC1A, PABPC4, GOLM1, B4GALT3, SECISBP2, CLASP1, PPME1, PRPS1, PEMT, KLHDC3, PHC1, HNRNPR, SCD, P4HB, RAB8A, SLC35E1, RNF167, MED9, HNRNPK, MRPL19, TCTN3, GOT2, MSH3, SELENON, SYNGR2, CSNK2A1, PARP6, UFM1, HNRNPDL, TMSB4X, LSM5, TRMT112, SLC25A5, SFXN1, RHOG, VIM, TMEM98, PARK7, MYBL2, PTGFRN, CIRBP, PCBP2, RTN3, PROSER1, METAP1, FOXM1, BASP1, CDIPT, RTL8A, RPS3A, RPS4X, MAP7D1, SND1, MRPL9, IPO9, TFDP1, CALM3, RPS17, YME1L1, XPO6, MXRA7, COX7A2, UBA2, PTPRA, PGAP6, NPEPPS, NGRN, IMP4, PRAF2, SEPTIN2, LAPTM4B, NUDT5, ARFIP2, ICMT, RAB4A, BMP7, BOD1, ZFR, WASHC5, XPO5, RNF7, TPM3, PGRMC1, EIF2D, DNAJB6, RAB31, PRKDC, YWHAE, CPNE3, PSME4, POLDIP2, SUPV3L1, CHAMP1, EIF2S3, TOP1, TRMO, HNRNPA3, XRN2, SRP14, PIGT, GABARAPL1, SMARCC1, GPR107, ADNP, PBX2, IARS2, CBX6, KXD1, CCNB1IP1, EIF2AK1, ACVR2B, SURF4, PAICS, TAF15, ZFAND2A, ZDHHC16, ANXA2, HNRNPA2B1, SLC35A4, PFDN1, PHB1, ATXN2L, RNPS1, CERK, PIP4K2A, ADAR, ASCC1, EPRS1, MTMR2, PGM1, SLC39A9, PPP1R14B, HNRNPUL1, NPM1, SF3B3, NUP153, RREB1, NID1, ESD, DNAJC9, CDIP1, ZC3H18, XPO7, GPRC5A, PRKAR2A, CXCL16, AGPAT1, NRM, ZMAT2, APH1A, GLMP, DYNLRB1, URI1, RFWD3, CHSY1, PTPMT1, ANXA5, NBDY, EEF2, TOMM5, RHOA, OST4, MRFAP1, HNRNPAB, SLC7A5, LDHA, UNC119B, GTF3A, PRDX6, VHL, NSMF, SMC1A, TSPAN5, TRIM28, KHSRP, POLR2A, ADH5, CUL1, NECAP1, UBQLN4, ETNK2, XTBD1, SLC71A1, LASP1, MANEAL, UBAP2L, GOLGA5, MDK, PSMA1, WARS1, IGF2BP1, YDJC, TNPO3, TIMMDC1, GM2A, ANP32E, POLR2C, CTSB, ZDHHC3, EMC4, SRP9, AP2M1, UBE2J1, SRSF3, CDS2, SRSF1, GATC, HEATR1, ELOVL5, DPYSL3, SCARB2, SARAF, CCNK, SRPRA, DAPK1, ODC1, FUCA2, BRD2, PAFAH1B2, JPT1, CAPRIN1, RMND5A, TEX261, USP22, STMN1, RPL11, ARHGDIA, SH3BGRL3, CCNL2, GHITM, BRK1, OARD1, JTB, SET, ARCN1, CAPZB, ENTREP3, H2BC12, ANKH, SPARC, CISD2, FHL1, FTH1, SCAMP2, UBE2Q1, ZNF3, PSMG2, CASC3, NDC1, CALM2, PLS3, PCBD1, SSH2, MLLT1, PITPNA, NCAPD2, PABPC1, CTDSP1, ATP6AP1, EWSR1, WDR26, ELK1, FAF2, FCF1, HNRNPC, H2AX, PDIA6, ATP6V0C, NUP155, PSMA2, DHFR, STARD7, CNBP, PPP4R1, NDEL1, ANP32A, GNB1, MKRN1, TUT4, EIF4A2, RNF115, YWHAB, DYNLL1, USB1, VPS52, MACROH2A1, TPGS2, PRRC2A, LBR, YARS1, H2AZ1, TMED2, NIPA2, COA1, MTHFD1, RPL13A, TUBG1, KDM5A, CIAO2A, BFAR, ETF1, GALNT1, SLC7A1, PDHA1, IARS1, HTATIP2, SOD2, SETD5, KDM3B, MESD, DIPK1B, NFYA, SLC25A44, NTN1, DDX21, RABEP1, AP1S1, TOMM6, PPM1F, CSDE1, CERS2, CTSA, EIF2S2, UBE2D2, CAPZA1, ANKRD13A, SMG7, LIPA, FAM20B, HEXB, TAB2, PPIF, LAMTOR1, PSME3, LAMP1, EP400, FBXO7, AP2A2, HIGD1A, SZRD1, PPIL1, PCGF5, HMGN2, LMNB1, HMGN1, GPATCH8, SHISA5, YWHAZ, DCAF1, SRSF6, CCDC86, GNPDA1, FAM168B, PARP1, G3BP2, PBRM1, UBFD1, STK39, STT3A, KTN1, ST13, ERO1A, YBX1, FADS1, NPLOC4, SFRP1, TXN, FANCI, PAQR3, KPNB1, MCCC2, TOMM20, COPG1, RRM1, NLE1, ELP1, HNRNPU, DHX9, SLC5A6, RRM2, ATMIN, TCF3, CTDNEP1, DDX5, CNOT6, SCRN1, HACD3, KANSL3, EMC10, ARPP19, DBNL, UBE2E3, NOLC1, HSBP1, BRPF3, RPA1, HADHA, POLDIP3, HMGB1, ERGIC1, SREBF2, CALR, RCN1, ANO10, CYSTM1, RBMX, DSTN, SHC1, SH3BP4, RACK1, RPL19, APPL1, ZZZ3, XPOT, SRP72, CSRP2, RPN2, KIAA1191, MEA1, WBP11, C1orf115, HK1, SIGMAR1, NMT2, PTP4A2, NPC2, TMEM230, ARV1, PTDSS1, SIRT2, DCTN5, ACOT7, HUWE1, DYNLT3, GLUD1, NUMA1, DFFA, SLC25A23, HNRNPA1, POLR2E, VDAC3, CD276, ALDH3A2, TMBIM6, MATR3, KYAT3, DCAF7, SNRPE, CUX1, CTNNA1, ABCE1, PRPF38A, ALDH9A1, POLR2D, ENTPD4, CIZ1, ERCC8, SAMD1, MAPK8, STMP1, HAX1, AP2B1, ANKRD40, RPL15, GNPAT, ZBED4, TSPAN6, CNN2, YWHAQ, CLPTM1L, HLA-B, GDI2, MLF2, BLMH, JPT2, IPO7, NONO, ECPAS, SYPL2, TBC1D14, VKORC1, TP53I11, PDLIM5, DSC3, SMC3, ARF3, SDHD, UTP4, DHCR24, UQCC2, PRDX3, TSPAN3, ROBO1, TAGLN2, GOLGA7, MRPS23, SMARCA4, NEFL, ARL6IP1, MARK2, PDAP1, GLUL, PPP1R13B, INO80E, SINHCAF, MRPL37, PLBD2, RAB5A, RRAGC, OLA1, RPL23A, IDH3A, TSC22D3, TIMM23, SLC25A3, LTAP1, DUSP22, TIGAR, DDX18, HEXA, GLO1, TMEM123, TUBB4A, RBFOX2, TMX1, TPRG1L, ADIPOR1, RAD23B, VPS26C, NUP210, HLA-C, GABARAP, MAP3K7, RBM22, RRP36, SRM, TRIP13, SPEN, DGUOK, CLTC, MAP1LC3B, TUBB2A, APMAP, NACA, RRP1B, MXD4, DUSP7, FAM120AOS, SMG1, STARD3NL, CNOT1, LMNB2, FTL, TWF1, CNN3, ARRB2, AMOT, CIT, NHERF1, VAT1, ANXA6, CSTB, CALU, HIKESHI, KPNA2, ARF1, RNF157, PA2G4, TPMT, TIMCC, GOSR1, IFITM2, SPIDR, ATP1B3, YBX3, RPA2, ATPAF1, STAMBP, SYNCRIP, PTTG1IP, STRADB, MYL12B, ADGRL1, MORC4, CFL1, CS, IGFBP2, TUBB, RTL8C, CDKN3, COPB2, CRTAP, NRAS, UFC1, AKR1B1, PFN2, SNRPD3, ACP1, CALM1, TIMM10B, ATP5MC3, PPP1R11, NAP1L1, HMGA1, UXS1, H2AZ2, EXT2, LRRC59, ATP1A1, FBRSL1, GARS1, BTBD6, DDX6, CLCN3, RPL7, STRAP, RNF220, USP9X, MYH9, SMARCA5, SMARCE1, RPL39, DDX3X, TRIR, HSPB8, KDM5C, CDC25B, TPT1, LMAN1, GET4, ZSWIM7, TUG1, SEPTIN11, DLG1, GTF2A2, AMD1, PRRC2B, VDAC1, PIGS, SDC4, EIF4G2, NABP2, MLEC, APLP2, RPS3, SRRM2, ATG3, FRMD8, LPGAT1, NCKAP1, ARB2A, MAPKAP1, MPP2, HPRT1, ANKRD52, SLC7A6, JMJD8, TRIP12, H3-3B, SNAPIN, SKP1, CNOT7, PMP22, CTPS1, PRRC2C, SUMF2, CENPU, FARSB, LANCL2, FAM32A, SMIM10L1, TMED9, DEPDC1, CBR1, SEC61A1, PDHX, TCOF1, UROS, DNAJC2, AMZ2, BEX4, AHCYL1, OSBPL9, PHGDH, NAA40, ILF3, RPL7L1, PAPOLA, EIF5, MTCH2, RND2, ATP6V0E2, CHST3, PTMA, ACO2, RPS27A, PGAM1, ARPC2, DESI2, YKT6, MICALL1, DBI, ATP6V0E1, RNF141, CD81, PITRM1, ASF1B, VBP1, BANF1, COL4A2, COPS2, CHRAC1, COX10, PDS5A, PPP2R2D, MSN, FAM234A, POLR2K, TUBA1B, AIG1, MAP4, ESYT1, PRDX1, ATP5MJ, WIPI2, PNP, EEF1A1, PRR14, MCM5, NSD1, GORASP2, PGD, RPS2, SSR1, HDDC2, MARCKSL1, RWDD1, PPIB, SRRM1, BLTP2, ZNF385A, PPT1, CDK16, CLN5, GLOD4, POLE3, CCT2, ADARB1, TMEM97, MORF4L1, CCDC3, RBM3, YY1AP1, VCP, RC3H2, ZCCHC17, IPO5, SCAMP5, PTGES3, RPS23, TPR, METTL9, LCLAT1, C12orf75, DNAJB11, GNG5, RALBP1, NME4, ADGRA3, KDELR1, CLN6, RYK, NUTF2, EMC7, EXOC7, SORD, MRRF, PPP1R15A, TM9SF3, IQGAP1, C1QL1, RAC1, NT5C3B, LYRM4, PAM, SKP2, DNAAF5, SKIC8, GTF2H5, SSRP1, BSG, BPHL, SCAF4, NECTIN2, GDI1, MTCH1, TMEM184B, LMAN2, GDE1, ADD1, CHPT1, COPZ1, CKS1B, RTN4, FOXRED2, NOL10, NACC1, PPP2R5A, SLC39A6, TM7SF3, GANAB, MAPK1, EIF4H, AK2, CLCN5, SUMO3, GAREM2, SUMO1, TYW3, CAPNS1, PRCP, CANX, CHCHD10, FLNB, CDC123, CIAO1, MBD6, DPM2, MPV17, ECI2, MRPS27, WBP1L, PFAS, DPYSL5, PKM, USP47, STX12, CAST, SEPTIN7, PDZD11, DMAC2, KDELR2, FSTL1, UBE2G2, IGFBPL1, PTPRJ, RPSA, CCNI, TRAPPC3, PUDP, SERBP1, TMEM33, EIF2B1, RAN, LYRM2, GGPS1, GAL, ALG3, RRBP1, TMEM106C, DCLRE1B, DEK, GPI, TFDP2, SLC29A1, YIPF1, EIF4EBP2, LSM3, GLTP, INTS14, ANAPC13, RPS28, SERP1, VAMP3, MAPRE2, DYNLT1, RNF130, FOXK2, SS18, EI24, GTF2H1, PPIA, USP7, TCP1, SYAP1, COL2A1, PTPN18, PHF3, MDC1

Column: 41467_2023_39054_MOESM5_ESM.xlsx-PIE-IGF2BP2-GeneSymbol
Caption: scalability of PIE-Seq and gain more insights into RBP functions, we applied PIE-Seq to **2**  Supplementary Data 2
Genes (1661): CALCOCO2, HNRNPK, LMAN2L, CCNK, CDC25A, DNAJC10, FEN1, SELENON, PVR, ADAR, SRPRA, WIZ, PCGF5, PDCD5, TUSC3, COA3, SEC23A, LBR, TPRG1L, HSP90B1, NDUFA6, EIF3H, CCND2, HNRNPU, CLTB, H1-0, ATP6V0E2, FOXN3, PPP1R10, PLRG1, GEMIN5, TARDBP, RAB5C, CANT1, HOXB7, MRPS9, FLT4, GNPNAT1, DDI2, SEPTIN7, ALDH18A1, DDAH1, RWDD1, RPS20, FKBP4, NKAP, FBXO7, APLP2, RAB28, HNRNPA3, BCL2L11, RCC2, TSC22D3, CCDC86, ZNF146, SLC50A1, ELMOD2, RNF220, SFXN2, IARS1, ANAPC16, MANEAL, PNMA8A, DNPH1, OAZ2, RNF167, CYP51A1, P4HB, CREG1, SEPTIN6, ABHD14B, IPO5, DHCR24, POLR1A, MRPL1, CMPK1, MAP4, MIMS2, BCL7B, AKIRIN1, KLHL12, RPL23A, DNAJC8, GMNN, ECH1, USP38, ALG8, PDCD2L, ACTR1A, SRSF4, SNX25, DHRS7, MACROH2A2, NOL10, MXRA7, GNB1, LRRC47, PCBD1, RBMX, NRSN2, WBP11, ANAPC5, SERINC2, DDX3X, WAC, HNRNPUL1, SCARB2, CDIPT, DSTN, CDK12, KMT5A, RPS3, FDFT1, MAPKAP1, ANAPC15, ATRAID, GDE1, YBX1, ODC1, CNN2, TOMM6, NONO, PRDM4, NDUFAF5, PERP, ECHDC1, GHITM, RAB8A, ARG2, PARK7, ATXN1L, USP7, LYRM2, SLC35B1, NGRN, CALM3, CNOT1, ARL3, CCDC25, CSTF1, DAZAP1, SEC11A, EIF2AK1, PPP1R11, PCMT1, AHCYL1, EIF3I, NDUFAF3, U2AF2, RABEP1, CCT3, TOMM20, ARF3, CDH2, TNPO1, NSD1, CUL4B, GGH, TRAPPC3, CASKIN2, RPL7L1, PCBP1, BRD3, SPTBN1, FTSJ1, SF3A3, NT5C3B, DDOST, STARD7, TTC7B, C9orf78, RER1, PRPF4, NF2, EIF1B, STRAP, MET, UBE2B, WDR48, TOMM7, STMP1, ATP6V1C1, TIMMDC1, PDZD8, SRSF10, NUP43, PLOD1, ACTG1, SLC23A2, RBSN, PTTG1IP, SLC1A5, UBE2I, PDIA4, HUWE1, SPEN, MRPS33, DUSP12, CBX6, PSMA2, RAC1, URI1, MBD4, TRMT112, ANXA7, KANSL3, CYB5R3, MED8, DDX52, KDELR1, FKBP10, SH3GLB1, DBNL, CDK4, MFF, MFGE8, CRLS1, BCL2L1, PRNP, METTL2A, KIF3B, KDM1A, SKIC3, POGLUT3, DNAJB6, DDX23, RPL26, POLR2C, PNP, IVNS1ABP, GLUD1, SRD5A3, BLM, ARPP19, SC5D, NUP205, ARL6IP1, LEPROTL1, ATP6V0E1, STT3A, RPS3A, SEC13, CIAO1, SNRPC, TATDN1, FRMD8, NSD2, NDUFA12, YWHAE, GANAB, RTRAF, ACO1, SUPT4H1, PPP1R14B, SRP72, PPP4R3A, HPCAL4, ADARB1, TCEA2, RBM27, EID1, CCAR2, SMC1A, HMGB1, EXT2, LITAF, NHERF1, RMND5B, VBP1, HMGN1, FARSB, LRRC59, RFC1, RBM39, NAA50, PUDP, TASOR, FTL, DNAAF5, VOPP1, RAB5A, XRCC6, PIGS, PPIB, MORF4L2, SKI, LAMP1, ICE2, COA1, ATAD1, ZCCHC17, PEBP1, BABAM1, PRCP, ZDHHC7, ACP2, BCL7A, MED20, SEC61A1, PANK3, DNAJB11, ICMT, GGCT, YWHAZ, DNM1L, C11orf24, TCP1, FAM168B, CISD1, PHF10, PAFAH1B2, CHCHD2, SAR1A, ENSA, BAIAP2L1, LIN28B, MBD6, COPB1, POLR3C, H3-3B, FXR1, RPS24, CERS2, ELP1, ARV1, POLB, NID1, FAM120A, MED24, HEATR1, HSPD1, TMED10, MARCKSL1, PRPF38A, INTS14, MRPL48, PRDX1, NCOA4, VMA21, ABCD3, MGST1, GOSR1, NCBP2, PDCD2, NABP2, EPN1, ZC3H18, SLC25A23, SMARCC2, RPL17, BSG, YY1AP1, FAF2, CHP1, UBAP2L, FIGNL1, HIF1AN, ACTR3, CHCHD10, CD164, AUP1, STRADB, CHPT1, TUBB4A, AK2, ARHGAP35, UBQLN1, CENPH, CENPU, ANP32A, GOLM1, YKT6, JMJD8, RPL4, MRPL9, GLTP, TFDP1, ABRAXAS2, TXNDC15, ACTB, ARPC2, CUL3, RPL8, PSMA1, ANAPC13, CHMP4B, CAP1, SLC39A1, OXA1L, CWF19L1, TIMM50, RAB34, SLTM, DAP, FAM171A1, TMEM97, USO1, TIMCC, HLA-C, SAT1, CNBP, MRPL42, WARS1, GDI2, RPL23, CKAP2, PTDSS1, CFAP36, EIF4A2, PPM1G, PISD, CDKN3, NCAPG2, WASF2, AP3D1, QRICH1, SET, DCUN1D5, SLC35A4, APMAP, SLC25A51, TUBA1B, FCF1, MEAF6, DHX15, YDJC, VIRMA, CD99, PDIA6, KIAA0319L, NELFCD, WASHC5, EIF2B1, RNF141, KIF2A, DGUOK, TMEM123, SHISA5, CAPZB, RCC1, SRP68, SCOC, NPC2, RNF20, TAF9B, RPLP0, KPNA2, TMEM14B, TXNL4A, HDIP1, H2AZ2, COX8A, PSMA3, TIMM8B, PSMG2, PSMD6, KCTD2, NEU1, POLDIP2, HLA-DQB1, DRG2, TMED9, ARHGAP17, XPO7, ATP6V1B2, DMAC2, ZMYM4, CCNA2, CYSTM1, COTL1, NOLC1, RPS13, TMEM106C, HDGF, NTAN1, NUDT15, SUPT16H, GRSF1, XTBD1, UNK, PPIL1, NKIRAS2, VTA1, RPS27, GTF2H1, YBX3, SRSF1, NRGN, ZFAND2A, UBE2G1, SGTA, ZC3H15, TLK2, IMP4, SH3BGRL3, UBE2E3, DSG2, TJP1, CD276, PRR3, USP39, HAX1, SMG5, SMIM10L1, TPI1, REV1, NVL, CISD2, CD81, NUCKS1, GNPAT, DERL2, BCAT1, UTP4, CSTB, FOXC1, ADIPOR2, COX7A2, SRSF3, EPB41, FBXO25, NT5DC2, COX5A, ASAH1, BBS4, PSMD3, RBBP4, CALM2, NCSTN, MPC2, MAN2A2, MTPAP, CAB39, AK4, METAP1, SENP5, THAP12, WDR43, UBLCP1, IPO8, TUBA1C, ATG5, JPT2, BRD7, SUZ12, ITGB1BP1, NDRG1, YWHAH, PRDX6, PSMF1, PTPRA, DPYSL5, SIRT2, IDH1, NAA60, CKAP4, ZFP36L2, ATIC, SMARCA5, AFDN, PEA15, COMMD6, CNNM4, ZNF609, MPP1, ATP6V1E1, SUMO2, SPARC, PLA2G12A, TM9SF3, ATP5PF, NDFIP2, RSRC2, BMP7, USP14, SRRD, RPSA, IGF2R, RNF130, CRTC3, MYH9, NCOR1, LSM5, NUP188, SEC63, EEF1A1, GOLGA4, DNAJC9, RNF126, SLFN11, TSPAN3, DCAF7, PPP1CC, DDX18, TMED3, COPS4, SFRP1, PPP2R5D, LAMTOR3, COPZ1, PITRM1, HARS1, HSPA14, POLDIP3, TAF11, CSE1L, ATP6V1F, OARD1, HDDC2, DFFA, DNAJB12, ANP32E, TUBB6, SYNGR2, RPL32, DCTN5, VEZT, TAF5L, TSPAN6, ASF1B, PHB2, JPT1, C14orf119, SEPTIN2, ERI3, PSME3IP1, AGK, AP1S2, NRAS, RDX, DARS2, SPC24, TPMT, CALU, C5orf15, CANX, UQCRH, SREBF2, LAMC1, CNOT7, TOMM22, ZDHHC8, TMEM11, NCS1, H2BC12, PDAP1, ATP5PB, TIMP2, PRIM1, ZDHHC3, RBM38, GALNT1, USP9X, B2M, BAG1, ADIPOR1, ARL2BP, EIF3L, ATMIN, CDC50A, HMGA1, SUCLG1, NUP155, RTL8C, HNRNPDL, PARP1, GTF2A2, TSEN34, SCAMP2, UROS, CLU, PABPC1, CNOT6, LDHB, PTRHD1, RPA2, ETF1, PRKDC, CDV3, CETN2, SCFD1, SLC5A6, LMNB1, ARRB2, CCT8, NT5C3A, TRIP12, RPS2, GARS1, COPS2, ZFR, TUBG1, PPRC1, B4GALT3, TRIAP1, AP1M1, PTMS, MARK2, NCKAP1, PTP4A2, SELENOF, TEX261, SUMF2, USP36, BOD1, BTF3L4, WIPI2, SIGMAR1, NDUFA8, MRPL33, MFAP1, ORMDL1, PPP2R5C, EIF4G3, ZNF580, PRELID1, CDC23, SRP14, LARP1, COA8, SLC16A1, EXOC2, DHX9, COPE, WNK1, POLE4, AGPAT1, MLEC, TAGLN2, SMARCD2, LIPA, ELOA, MAPRE1, FOXK2, MCCC2, CBR1, MGST2, UCP2, ATP5MJ, HSPA1A, GABARAP, KPNB1, GAK, TTC19, GNG5, APP, DVL3, SF3B1, VDAC3, BOLA3, SLC25A25, IST1, MTIF3, TCEAL4, ASNSD1, CYB5B, CIRSR, CFAP68, FKBP3, BRK1, HNRNPR, CTNNA1, TULP3, TMEM18, SENP2, GDI1, CCAR1, SRP19, MLF2, PRRC2A, EIF2S2, PSME3, PITPNB, COX4I1, PPIA, CSNK2A2, NIP7, AKAP12, TPT1, PNPO, CERK, NCOA6, METTL23, DST, LAPTM4B, STAU1, ATP6V0C, DEPDC1, ADD1, GNPDA1, TOP2B, ADGRL2, BLOC1S2, BANF1, USP22, HMOX1, SMC3, MFAP2, G3BP2, COXFA4, NAT10, BUB3, PITHD1, TOP2A, AGTRAP, SMIM7, CCNC, CPNE1, ATPAF1, IDH3A, ADI1, RBBP7, DYNLRB1, IGF2BP2, ST6GALNAC6, TMSB4X, TRIR, STARD3NL, NRM, DOLK, LTAP1, ATP5MK, SERINC5, RNPS1, NAA38, SMAP1, MPV17L2, AMOT, ALDH3A2, SURF4, TSR2, FUNDC2, CRTAP, PGM1, POLE, SKP2, JAK1, TESK1, GINS2, RRM2, CSNK1A1, SSRP1, MGRN1, CLTA, BCS1L, CCNY, MTO1, GNAI2, PROCR, DHFR, DDX6, HOXB9, H2AZ1, EIF4EBP2, PHTF1, RWDD2B, POFUT1, CPD, HNRNPD, ATG13, DDX1, ZC3H7B, LARS1, IMPDH2, RNF114, DDX55, CENPV, TARBP2, GTF3A, NBDY, DPM2, ESD, DHX8, ATP2A2, ACAA2, CAPZA1, TOMM5, NOP58, MIF4GD, TADA2B, FSTL1, ANXA6, MRPL50, C12orf75, MRPL15, RTN3, CAPRIN1, EIF4G2, ADH5, WDR6, TPD52L2, CMTM4, GOLGA7, DESI2, TFRC, TFCP2, TTL, ANAPC1, KTN1, CSRP2, PROS1, NSA2, ZC3HAV1, PRPF8, RPL7, DAZAP2, PHACTR4, WDR55, GATC, PSMC3IP, OST4, CNOT9, LSM3, TMEM170A, BRCA1, MRPL30, SNX7, MDC1, SIN3A, PEX26, PPT1, PPIF, IPO7, THUMPD1, DROSHA, FERMT2, MRPL37, TUBGCP4, NDUFAF2, UBAP1, QSER1, YIPF6, SCP2, SECISBP2, RBX1, CLNS1A, ENTREP3, UBE3A, RAB11A, CPSF4, SEC31A, MORN2, RPS27A, LSS, RBM15B, TMBIM6, ACTR10, PTBP1, SNRNP200, UBE2G2, DCTD, ALG12, ZMAT5, ST7, GMPR2, MAGED2, PAICS, ARF1, TFG, CCT2, ACOT7, SOD2, CPSF3, PA2G4, P3H4, TMEM98, CDK16, GLO1, POMGNT1, MTFR1L, RCN1, ATP6AP1, AGBL5, PRPF40A, RGS19, IPO9, MRRF, COPG1, HNRNPA1, FKBP9, LETMD1, PGAM5, ANXA5, STAT1, ELF2, BID, ARPC3, HADHA, MTHFD1L, BZW1, CYRIB, CLCC1, HSPA5, TMEM59, LONP2, THAP11, ASRGL1, RANBP2, MESD, SMARCD1, NRDC, KDM4A, ACTR2, RPAP3, INTS3, EMC4, RFLNB, RPL27A, AKR1B1, GTF3C6, RPS28, UBE2Q1, H2AX, CCT6A, EIF4G1, GPI, EIF3K, RALBP1, LAPTM4A, XPO6, HNRNPAB, ERG28, POLR2L, OGFOD1, RPS8, PM20D2, ANKRD40, HSP90AA1, AP2B1, PRC1, SLC25A5, SF3B3, CTBP2, PIGU, COLGALT1, UBE2L3, RALY, BLMH, CDC42BPB, ATP2C1, INTS8, VAT1, EFHD2, HNRNPC, AP1B1, RBM3, CKAP5, PSMD1, RIC8A, RAB7A, AKT1, CPNE3, SMARCC1, SLC25A44, NAGA, COPS7A, CLN5, DEDD2, EMC6, MTHFD1, PGRMC1, ZNG1A, SLC35E1, B3GALT6, SEPTIN8, SUPT6H, EPS15, SPDL1, EXO1, GNL2, SPTSSA, ZRANB1, COX6A1, QDPR, MRPL10, WDR82, HCFC1, EIF2S3, AIG1, ABCF1, PFDN1, MYBL2, TFAP2A, TOR1A, NDC1, POLR2A, DNAJC7, MARF1, MICU1, CNNM3, NBEAL1, TRPM7, SUMO1, TUG1, SFT2D1, CTDNEP1, CCT5, TUBB, CTBP1, RMND5A, TGOLN2, MKI67, TMEM230, ANKFY1, RACK1, CHAMP1, TATDN2, RNF4, STK38, OAT, HAT1, SLC35B4, GTPBP1, TP53, HNRNPA0, MORF4L1, RFC5, ARCN1, CD59, IQCB1, INTS7, SZRD1, CALM1, GOT2, ERI2, IFITM2, VCL, DDX5, TOR1AIP2, POLR2E, TLE4, POLR2D, PRRC1, MCUR1, VDAC1, CHUK, DDX11, FAM32A, DDX10, MTCH2, MAPK14, DLG5, NUTF2, LTA4H, UBA1, TCF19, PPP2CA, TBC1D13, POLR3GL, USP12, MATR3, GLRX5, TSLIG3A, METAP2, PDLIM5, TCTN3, STYX, DAD1, VTI1B, GALNT11, PTPRF, HSF1, RRP1B, OLA1, MPV17, DCAF6, GTF3C2, DHX40, CTSB, BTBD1, ACO2, SON, DBNDD1, DYNLL1, UCHL1, NPM1, HDLBP, CUL1, SAP130, ATP5MC2, DAG1, PLPBP, PCNP, DBR1, GORASP2, EBPL, SPCS1, KIAA1191, VPS4A, PDXDC1, UBP1, STX3, TXN2, UQCRC2, SPG21, AP2M1, LRPPRC, M6PR, SMPD4, GRINA, CCDC3, CDC42, MELK, NIPSNAP1, BICD2, DLL3, RPL31, FSCN1, SARAF, SSR3, RTL8A, TRAM1, CLSPN, RBBP8, KHSRP, SLC7A1, BLCAP, NUCLEOLIN, POLR2K, CDC123, VKORC1, ABLIM1, ANP32B, SNRPE, GOSR2, CSTF3, MRPS27, HSPA9, NAP1L4, RBM22, MTCH1, HACD3, C6orf62, ERH, METTL9, PDIA3, MYL12B, TMA7, HPRT1, PSMA4, CS, DIS3, CDCA8, GATB, SAMD4B, MED9, NUDT21, RPL12, CHCHD7, HEATR6, GTF2H5, CPSF2, TMEM164, VPS26B, MCM5, KLHDC3, KARS1, GPN1, SCD, LDHA, RPS25, ATP5F1B, ATG4A, MEA1, DTNA, CLASP1, TMEM14C, NELL2, EMP2, XRCC5, SERBP1, HECTD3, ZDHHC16, MRPL58, MDH1, GLOD4, UQCR10, BCL2L12, FYN, TUBA1A, ZCRB1, TMEM50A, HDAC1, CAPNS1, EPRS1, PRXL2A, TMEM65, GMFB, HEXB, SMC6, NUP214, GLUL, FOXP4, POLD2, PGAM1, TMED2, BASP1, CKMT1B, EMC10, MCM2, LMNB2, UBAP2, TAF1D, MSN, PREB, PTPRU, CIZ1, PTPMT1, UXS1, TMEM147, CCDC90B, RPN1, EIF2D, SSBP3, SRSF6, MRPL43, RHOA, RAD21, PKM, EIF4H, IGBP1, CDS2, SMS, PLS3, RNF157, UQCR11, MRPL53, SNRPD3, SRXN1, ICE1, STMN1, DIAPH1, RPA1, ZWILCH, EARS2, SLC39A9, BAD, RPL14, MYO10, RAD9A, ATP5IF1, PPIL4, MRPS23, ANKMY2, NSMCE4A, SAMHD1, GRK3, BCLAF1, AP3S1, UTP6, PTGES3, MAGT1, DNAJC11, ERO1A, CCNB1IP1, UBA2, RPN2, SUN1, RCN2, TRIM14, CBX3, TIMM22, GNS, PPA1, SUMO3, DAP3, PIGA, ZFAND3, YWHAG, NOL8, CLPTM1L, KEAP1, KCMF1, NEMF, WDR45B, EWSR1, RPL28, ERCC6L, HLA-A, NAP1L1, RAD23B, R3HDM1, ZDHHC6, RAVER1, NBR1, VRK3, LSM14A, COX7C, NUDT5, SFMBT1, CCNI, NMT1, TUBB2B, NACA, SKA2, RPS26, MPDU1, ESYT1, HBS1L, RPL11, USP16, PAF1, PDK2, KAT6A, OAZ1, TM7SF3, EFNA5, MED29, HDAC2, PPP2R1A, VPS37A, PRMT5, ALDH5A1, SLC25A3, PITPNA, CNNM2, ATP5MC3, CFL1, SSR2, YWHAQ, TAF15, MTOR, SLC39A6, MACROH2A1, NKTR, ERAL1, SLC30A9, SLBP, POMP, BCCIP, TMCO1, NEFL, IFT57, CYCS, PIGT, COX14, HMGXB3, PGK1, PLEKHB2, FNIP2, GPX3, SNU13, ANXA2, ARPC1A, RBM17, PFN2, OS9, GM2A, CENPN, CLTC, COL4A2, JTB, CAST, CTNNAL1, HSD17B12, FTH1, PDHB, TPM3, EFTUD2, TMEM38B, DSP, NANOS1, TIMM23, PGD, YIPF3, EIF5, COL2A1, CCZ1, METTL16, PHB1, OSBPL9, IGFBPL1, SLAIN1, POLR1B, IFRD2, PLP2, HNRNPH3, UFD1, CLCN3, SNRPB, RRP36, EBP, ALYREF, UFC1, EEF2, RAN, TPGS2, DMAC1, NME4, TFDP2, NCAPD2, ABCE1, PPP2R2A, RPAP1, CIRBP, ST13, MCTS1, FHL1, IARS2, SKP1, ANKRD13A, RPIA, PAPOLA, GREB1, EIF5A, BIRC5, RPL37A, PSMB5, FOXM1, PRORP, CSTF2, TAF2, ECPAS, NUP107, GNG12, RPS4X, CSNK2A1, CALR, BAZ2A, ZNF644, ATP1B3, MTMR14, NDRG3, GOLGA5, EIF4A3, NETO2, VAPB, SMC4, SNAPIN, CKS1B, SUB1, MRFAP1, NSMF, ARL6IP5, ZNF7, PRRC2C, PHGDH, DNTTIP2, CHRAC1, AK3, ACLY, FANCI, PEX10, PCBP2, SNRNP40, EIF3E, HMGN2, JAM3, SLC20A1, KDELR2, ERGIC1, EIF2A, TCOF1, TNFRSF10B, ILF3, FADS1, HSBP1, PPIG, COPB2, UBE2D2, API5, KLHL15, KDM3B, TPM4, AMZ2, ISG20L2, ATP1A1, MRPL3, TTC1, HLA-B, RPL22, HNRNPA2B1, NUDC, SNX12, SNAP29, RPS23, GSPT1, SSU72, SNX3, SUPV3L1, MED22, PRPS1, PKIG, EIF4B, RTN4, SEC62, RPL15, RND2, PIP4K2B, EIF3F, TRIP13, FASN, MPZL1, SRRM1, SMURF2, NSF, HSPBP1, E4F1, RSAD1, ZDHHC4, LPCAT1, VIM, RC3H2, CYB5R4, ACP1, PRUNE1, FUCA2, CSDE1, CHCHD3, SEC24C, NDUFS1, SCRN1, TBC1D14, ETFDH, PROSER1, AREL1, GTF3C1, KCTD20, CEP57, CTDSPL2, KIAA0232, SRP9, EI24, SRRM2, VAMP3, BEX4, VAMP1, USB1, CIB2, PTMA, FH, SETD3, RPL13A, RFC2, IFI6, APH1A, PPP4R1, TP53BP2, TXNDC12, YME1L1, IMMT, SF3A1, RPL39, AIF1L, ANKH, NDUFA9, SLC25A6, ELP2, EXT1, PDZD11, NDUFV2, ARL1, SLC25A46, WDHD1, SNW1, PYGL, GNAI3, MLST8, LAYN, RHOC, DEK
